Paper: PMC9653356
Gene lists read by software from the paper's tables and supplementary files (Rummagene). Names were converted to human gene symbols, whatever the organism studied; row order is not kept.

Column: 40623_2022_1711_MOESM1_ESM.xlsx-1_5_Topographic_Profile_C-Name
Caption: Three field seasons were conducted in 20**1**  Additional file 1: Contains sample locations, an analytical summary containing a table of contents for Additional files 1-3, topographic profile data, and flow volume calculations, crystallinity, vesicularity, density, whole-rock chemistry, mineral chemistry, and additional calculations
Genes (13): BBS9, C12orf57, C2, C3, C4A, C5, C6, C7, C9, NUCLEOLIN, PLAC8, SUPT20H, TBL1XR1
